Paper: PMC6340941
Source: Rummagene, which extracts columns of genes from supplementary tables. Genes are given as human symbols even where the study used another organism, and not in the table's order.

Column: Table_2.xlsx-Supplementary_Material_1-Unnamed_1
Caption: The top **1**  Top 100 differentially expressed genes between COL5A2 high and low group  Click here for additional data file
Genes (99): ADAM12 ADAMTS12 ADAMTS2 AEBP1 ALDH1L2 ANGPTL2 ANTXR1 ANXA6 BGN BNC2 C1QTNF1 C1S CALD1 CALHM5 CAVIN1 CCDC80 CCN2 CCN4 CD248 CDH11 COL12A1 COL15A1 COL1A1 COL1A2 COL3A1 COL5A1 COL5A2 COL5A3 COL6A1 COL6A2 COL6A3 COL8A1 CPXM1 CTHRC1 CTSK DCN DDR2 ECM2 EDNRA EMILIN1 FAP FBN1 FIBIN FILIP1L FMOD FN1 FNDC1 FSTL1 GFPT2 GLT8D2 GPC6 GREM1 HEPH HTRA1 HTRA3 INHBA ISLR ITGA11 KCNE4 KIAA1755 LAMA4 LOX LOXL2 LUM MMP11 MMP2 MRC2 MXRA8 NID2 NRP2 NTM OLFML1 OLFML2B P4HA3 PALLD PCOLCE PDGFRB PODNL1 POSTN PRRX1 PXDN SCARF2 SGCD SGIP1 SPARC SPON2 SSC5D SULF1 THBS1 THBS2 THY1 TIMP2 TNFAIP6 TNFSF4 TWIST1 VCAN VIM ZFPM2 ZNF469

Column: Table_8.xlsx-Sheet1-Unnamed_2
Caption: Furthermore, we extracted the target genes of the 4**8**  Map of drugs (whose IC50 correlates with COL5A2) and target genes  Click here for additional data file
Genes (348): ABCB1 ABCB4 ABCC1 ABCC4 ABL1 ADA ADH1C ADRA1A ADRA2A ADRA2B ADRA2C AFP AKT1 ALDH1A2 ALOX5 ALPL AMH APC APOA1 APOE AREG ATIC ATM ATR ATRX AURKA AURKB BAP1 BAX BCHE BCL2 BCL2A1 BCL2L1 BCL2L10 BCL2L2 BCOR BDNF BGLAP BHLHE40 BIRC5 BRAF BRCA1 BRCA2 BRD4 CALR CBLC CCND1 CD55 CDA CDK12 CDK2 CDKN1A CDKN1B CEACAM1 CEACAM5 CETP CGA CHEK1 CHEK2 COL18A1 CSF1R CSF2 CXCL8 CYP3A5 DDX43 DHFR DKK1 DNTT DUSP6 E2F1 EDN1 EGF EGFR EGR2 EMP1 EPHA1 EPHA10 EPHA2 EPHA3 EPHA4 EPHA5 EPHA6 EPHA7 EPHA8 EPHB1 EPHB2 EPHB3 EPHB4 EPHB6 EPO ERBB2 ERBB3 ERBB4 EREG ESR1 ESR2 ETV6 EZH2 F2 F5 FANCA FAS FBXW7 FCGR3A FCGR3B FGFR1 FGFR2 FGFR3 FLT1 FLT3 FLT4 FOLH1 FUS GAPDH GAS6 GATA1 GGT1 GLI1 GLS GNA11 GNAQ GPER1 GSK3A GSK3B GSTM1 GSTP1 HAS3 HCK HDAC1 HDAC10 HDAC11 HDAC2 HDAC3 HDAC4 HDAC5 HDAC6 HDAC7 HDAC8 HDAC9 HES1 HEXB HGF HNF4A HOXB1 HOXD1 HRAS HRH1 HRH2 HSP90AA1 HSP90AB1 HSPA4 HSPA8 HSPB2 ICAM3 IDH1 IDH2 IFNG IGF1R IGF2 IL10 IL1B IL1R1 IL1RN IL2 IL6 INSR ISG15 ITGAV ITGB2 JAK1 KCNA1 KDR KIT KLK3 KMT2A KRAS LIF LRRK2 LYN MAGEA1 MAP2K1 MAP2K2 MAP2K3 MAP2K4 MAP2K5 MAP2K6 MAP2K7 MAPK10 MAPK11 MAPK12 MAPK13 MAPK14 MAPK8 MCL1 MDK MET MGMT MMP2 MROH2A MST1 MTHFR MUC16 MYC MYCN MYD88 MYOD1 NCOA3 NF1 NF2 NFE2L2 NOS1 NOTCH1 NPM1 NR2C1 NR2C2 NR3C1 NR4A1 NRAS NRG1 NRIP1 NT5E NTRK1 NTRK3 OCLN P2RY2 PALB2 PARP1 PARP2 PARP3 PBK PDGFRA PDGFRB PDPK1 PGP PGR PIK3CA PIK3CB PIP PLAU PLD1 PML POLA1 POLB POLD1 POLE PPARD PRKAR2B PRKCA PRKCB PRKCD PRKCE PRKCG PRKCH PRKCI PRKCQ PRKCZ PRKD1 PRKD3 PRL PTCH1 PTEN PTHLH PTK2 PTK6 PTP4A3 PTPRZ1 RAD50 RAD51 RARA RARB RARG RARRES1 RB1 RET ROCK1 ROCK2 RORB RPE65 RPS6KA1 RRM1 RUNX1 RUNX3 RXRB RXRG S100A12 S100A8 SFTPA1 SHH SLAMF1 SLC19A1 SLC29A1 SLC2A1 SLCO1B1 SMAD2 SMAD4 SMARCA4 SMARCB1 SMO SPP1 SRC STAG2 STK11 SULT2A1 TAT TBP TBXA2R TEK TFF3 TG TGFB1 TGFBR1 TGFBR3 TGM2 THBS1 TLE3 TLR7 TLR8 TLR9 TNF TOP1 TOP1MT TP53 TP73 TPM3 TPO TRH TSPYL2 TUBB TUBB1 TUBB2A TUBB3 TYMS UGT1A1 UGT1A10 UGT1A3 UGT1A4 UGT1A5 UGT1A6 UGT1A7 UGT1A8 UGT1A9 VDR VEGFA VHL VPS37A WT1 XIAP XRCC1

Column: Table_6.xlsx-Sheet1-Unnamed_1
Caption: The COL5A2 genes were located within a module that contained 242 nodes (Supplementary Table **6**)  Node genes of the co-expression module containing COL5A2  Click here for additional data file
Genes (235): A1BG ADAM12 ADAMTS10 ADAMTS2 ADAMTS5 AEBP1 AFAP1 ALDH1L2 ANGPTL2 ANOS1 ANTXR1 ANXA6 APBB2 ARL4C ARMC9 ARMH4 ARSB BEND6 BGN BICC1 BMP1 BMP8A BNC2 BTBD19 C1QTNF1 CALHM2 CALHM5 CAPZB CAVIN3 CCDC8 CCDC80 CCIN CCL11 CCN1 CCN2 CCPG1 CD248 CD276 CD99 CDH11 CERCAM CHN1 CHPF CHPF2 CHSY1 CHSY3 CILP2 CLIP2 CMTM3 COL11A1 COL12A1 COL15A1 COL16A1 COL18A1 COL1A1 COL1A2 COL3A1 COL5A1 COL5A2 COL5A3 COL6A1 COL6A2 COL6A3 COL6A6 COL8A1 COL8A2 COMP COPZ2 CRYGN CSMD2 CTHRC1 CYBRD1 CYS1 DACT1 DCN DDR2 DIO2 DKK2 DKK3 DMWD DPT ECM2 EDIL3 EDNRA EFEMP2 EMILIN1 EVC EXOC1 EXTL1 F2R FAM180A FAM20C FAP FBLN2 FBN1 FFAR3 FGF14 FHL3 FIBIN FKBP10 FKBP7 FKBP9 FMO1 FNDC1 FSTL1 GADD45B GAS1 GASK1B GLI1 GLIS2 GLT8D2 GPC6 GPX8 GREM1 GUCY1A1 GUCY1B1 GXYLT2 HEYL HHIPL1 HSPG2 HTRA1 HTRA3 ISLR ITGA1 ITGB1 ITGBL1 KCNIP3 KRR1 LAMA4 LAMB1 LAMB2 LATS2 LBH LGALS1 LOX LOXL2 LRP1 LRRC15 LRRC32 LTBP2 LUM LURAP1 MAP3K3 MATN3 MFRP MMD MMP11 MMP14 MMP2 MMP23B MOXD1 MRC2 MXRA5 MXRA8 NBL1 NID1 NNMT NOX4 NRP2 NTM OLFML1 OLFML2B OLFML3 P3H1 P3H3 P3H4 P4HA3 PCDHGA12 PDGFC PDGFRB PDGFRL PDLIM2 PDLIM7 PHC2 PHETA2 PHLDB1 PLOD1 PLPP4 PLXDC1 PLXDC2 PNMA8B PODNL1 POSTN PPEF1 PRRX1 PRRX2 PRSS23 PTTG1IP PXDN RARRES2 RASGRF2 RASSF8 RCN3 RECK RGS3 RIPOR1 RUNX1 RUNX2 SCARF2 SEC24D SERPINF1 SERPINH1 SFRP2 SFRP4 SGIP1 SH3PXD2B SH3RF3 SLC24A2 SLC39A13 SMIM3 SMPD1 SORBS3 SPARC SPOCK1 SPON2 SPSB1 SSC5D ST6GALNAC5 ST6GALNAC6 SULF1 SVEP1 SYDE1 TAFA5 TGFB3 THBS1 THBS2 THBS3 THY1 TIMP1 TIMP2 TM6SF2 TMEM119 TMEM158 TMEM200A WBP1L

Column: Table_5.xlsx-Sheet1-Supplementary_Table_5_Differentially_mutated_genes_between_the_COL5A2_high_and_low_expression_groups
Caption: in the low and high expression group. The top 10 mutated genes in the COL**5**  Differentially mutated genes between the COL5A2 high and low expression groups  Click here for additional data file
Genes (50): ABCA2 ADAMTS14 AFG2A AHI1 C8A CACHD1 CLVS2 DNAH11 EGFR FADD FAM135B FGFR3 FOLH1 FREM1 GATA3 GOLGA2 HSP90AB1 ITGA1 KATNIP KCNH1 KIDINS220 KIFC1 LRFN2 LTBP2 METTL13 MTUS2 NLRP3 NPR1 NSUN6 NTRK1 OR14J1 OR4K2 PALS1 PCDHGA2 PER1 PLA2R1 PLEKHG4 PPIL4 PPP3CA ROS1 SCAPER SCUBE1 SIDT1 SPATA31E1 STK10 SUPT20H TAX1BP1 TIAM1 TTYH1 ZNF791
